Gene lists read by software from the paper's tables and supplementary files (Rummagene). Names were converted to human gene symbols, whatever the organism studied; row order is not kept.

Genes (30): FADD, HDAC1, CX3CL1, CD200, NGFR, TYROBP, TREM1, CCL2, CX3CR1, TREM2, LY96, TLR4, TH, IL13RA2, ADAM10, IL4, HMGB1, TNFSF15, DCX, HDAC2, IL13, HMOX1, IL10, TLR3, TNFRSF25, TLR7, CCR2, CD200R1, CXCL10, TBK1
Column: brainsci-09-00228.nxml--Gene
Caption: IL-13R, CD200, CX3CL1, DAP12 and HDAC2 were increased by co-culture in SH-SY5Y (Figure 3, **Table 3**)  Summary of effects of ethanol and co-culture on gene expression in SH-SY5YGeneNFκB signaling genesCCR2CXCL10HMGB1HMOX1IKKβMCP1MD-2RAGETBK1TNF superfamily and death receptor pathway genesCaspase 3DR3FADDFasTL1ANGFRNeuron-specific genesCD200CX3CL1ChATDCXTHTREM signaling genesDAP12TREM1TREM2ProteasesADAM10Histone deacetylasesHDAC1HDAC2

Genes (11): CCR2, TNFRSF25, CX3CR1, TBK1, CD200R1, TYROBP, TREM1, HMGB1, CCL2, TREM2, LY96
Column: brainsci-09-00228.nxml--BV2_Microglia

Genes (21): CCL2, HMOX1, TYROBP, TNFSF15, CX3CL1, NGFR, TH, LY96, HMGB1, CD200, TNFRSF25, TBK1, DCX, HDAC1, FADD, HDAC2, TREM2, ADAM10, TREM1, CCR2, CXCL10
Column: brainsci-09-00228.nxml--SH-SY5Y_neuroblastoma

Paper: PMC6770440
